Paper: PMC7105981
Gene lists read by software from the paper's tables and supplementary files (Rummagene). Names were converted to human gene symbols, whatever the organism studied; row order is not kept.

Column: jvetres-64-141.nxml--Target_gene
Caption: List of primers used for quantitative RT-PCRENO1GAPDHLHRERαERβFSHRIGFBP-1GHR
Genes (5): GHR FSHR IGFBP1 GAPDH ENO1
